Source: Rummagene, which extracts columns of genes from supplementary tables. Genes are given as human symbols even where the study used another organism, and not in the table's order.

Genes (12): IL17RC, KRTAP1-3, MTDH, NDST2, RPL23A, RPL36, RPL8, RPS25, SLC18A3, SLC66A1, TASOR2, TMEM208
Column: oncotarget-08-22759.nxml--Gene_Symbol
Caption: 40 cycles of denaturation at 95°C for 10 s and amplification at 60°C for **3**  Primers used in this studyRPS25GUSBP5SLC18A3MTDHRPL36KRTAP1-3FAM208BTMEM208RPL23ARPL8IL17RCNDST2PQLC2GAPDHACTBTUBA1A

Genes (15): ACTB, GAPDH, IL17RC, KRTAP1-3, MTDH, NDST2, RPL23A, RPL36, RPL8, RPS25, SLC18A3, SLC66A1, TASOR2, TMEM208, TUBA1A
Column: oncotarget-08-22759.nxml--Gene_Name
Caption: 40 cycles of denaturation at 95°C for 10 s and amplification at 60°C for **3**  Primers used in this studyRPS25GUSBP5SLC18A3MTDHRPL36KRTAP1-3FAM208BTMEM208RPL23ARPL8IL17RCNDST2PQLC2GAPDHACTBTUBA1A

Paper: PMC5410260
